Paper: PMC4038407
Gene lists read by software from the paper's tables and supplementary files (Rummagene). Names were converted to human gene symbols, whatever the organism studied; row order is not kept.

Column: v1.xml-Table-2-Gene; v1.xml-Table-3-Gene
Genes (11): ABCA7, APOE, BIN1, CD33, CLU, CR1, EPHA1, EXOC3L2, MS4A4E, MS4A6A, PICALM
